Source: Rummagene, which extracts columns of genes from supplementary tables. Genes are given as human symbols even where the study used another organism, and not in the table's order.

Genes (9): ARHGAP15 GSTCD INTS12 LRP1B RIC8B SMOC2 SYN3 TLR1 TLR10
Column: 42003_2022_4279_MOESM18_ESM.xlsx-Supplementary_Data_15-Unnamed_4
Caption: human GWAS of dermatitis, atopic eczema, eczema, and/or psoriasis (Table 3 and Supplementary Data 14–**15**)  Supplementary Data 15

Genes (7): ACVR2B ANO3 DKK1 ECM1 EPHA4 KPNA2 KYNU
Column: 42003_2022_Article_4279.nxml--Epidermis
Caption: were also detected in human GWAS of dermatitis, atopic eczema, eczema, and/or psoriasis (Table **3**)  AD-candidate genes in BayesR and XP-EHH regions with implicated functions in epidermis and/or immunity_ECM1ANO3DKK1KPNA2EPHA4ACVR2BKLF3a & MSX1aKYNUSMOC2 & THBS2

Genes (8): CIART CLNK MRPS21 OTUD7B PDE4DIP SEMA6C TNIP1 WDR1
Column: 42003_2022_4279_MOESM17_ESM.xlsx-Supplementary_Data_14-Unnamed_3
Caption: human GWAS of dermatitis, atopic eczema, eczema, and/or psoriasis (Table 3 and Supplementary Data **14**)  Supplementary Data 14

Genes (5): ACP6 ANP32E BCL9 PIAS3 VPS45
Column: 42003_2022_4279_MOESM9_ESM.xlsx-Supplementary_Data_6-Unnamed_4
Caption: nine effect variants across ~2 Mb and are grouped in two clusters; one at chr17:57.**6**  Supplementary Data 6

Paper: PMC9731970
